Paper: PMC4639470
Source: Rummagene, which extracts columns of genes from supplementary tables. Genes are given as human symbols even where the study used another organism, and not in the table's order.

Column: v1.xml-TABLE_1-Gene
Genes (17): CACNA1C CACNA2D4 CACNB2 EVC2 GJA5 KCNA5 KCND3 KCNE1 KCNE2 KCNE5 KCNJ2 KCNQ1 NPPA NUP155 SCN10A SCN5A SCNN1D

Column: v1.xml-TABLE_2-Closest_gene
Genes (13): AOPEP CAND2 CAV1 GJA1 HCN4 KCNN3 NEURL1 PITX2 PRRX1 SYNE2 SYNPO2L TBX5 ZFHX3
